Paper: PMC8107533
Source: Rummagene, which extracts columns of genes from supplementary tables. Genes are given as human symbols even where the study used another organism, and not in the table's order.

Column: jtd-13-04-2300.nxml--Cells
Genes (5): CD38, CD4, CD44, CD8A, ITGAE
